Paper: PMC9618821
Source: Rummagene, which extracts columns of genes from supplementary tables. Genes are given as human symbols even where the study used another organism, and not in the table's order.

Column: Table_1.xlsx-3_clusters_of_proteins-Unnamed_4
Caption: Red Dye solution (BioLegend). More details of the antibodies used can be found in **Table S1**  Click here for additional data file
Genes (40): CCL2, CCR1, CCR2, CXCL10, CXCR2, FLT4, ICAM1, IFNG, IL10, IL10RA, IL17A, IL1B, IL6, ITGAM, KDR, MMP1, MMP2, MMP9, NRP1, PDGFA, PDGFB, PDGFC, PDGFD, PDGFRA, PDGFRB, PF4, PLCG1, PPBP, RIPK1, S100A8, S100A9, SEMA3A, TICAM1, TIMP1, TLR2, TLR4, TNF, TNFRSF1A, TRAF2, VEGFA
